Paper: PMC11340101 (part 3 of 3)
Source: Rummagene, which extracts columns of genes from supplementary tables. Genes are given as human symbols even where the study used another organism, and not in the table's order.

Column: 12943_2024_2083_MOESM3_ESM.xlsx-Pathways_of_neurodegeneration_--Target_Gene_IDs
Genes (458): TUBB1, SIGMAR1, CALM2, SDHD, PLCB1, WNT7B, NDUFS3, SNCAIP, PDYN, TRAF2, LRP6, ATG14, CYBB, DERL1, ACTR10, COX6A1, PSMB6, COX6B2, DKK2, NRBF2, FASLG, CASP7, TUBB6, TUBA3E, ACTR1A, NOX4, WNT7A, DNAH17, CAPN2, ATP5PO, WNT9A, DCTN1, KIF5A, PSMB5, UBA52, BRAF, NDUFB6, TUBA1A, NDUFB2, DNAH6, UBA7, PINK1, DNAL1, OPTN, KRAS, CSNK2B, PSMC5, PLCG1, ATP2A2, PSMD3, ATP5F1A, RB1CC1, KLC3, GPX8, NDUFB8, TUBA3D, ADRM1, UQCRFS1, GRIA3, FZD8, VCP, WNT5B, HTT, WNT9B, TPTEP2-CSNK1E, DNAL4, SLC25A5, UBA1, WNT2, TUBB8, NDUFA9, CAMK2D, BAD, FZD5, SNCA, DKK1, GRIA4, MAPK9, DNAH10, NDUFA2, CHRM5, ATP5PF, FRAT2, NDUFC2-KCTD14, COX4I2, CACNA1S, CSNK2A1, PSMD6, TUBB4A, PSMC6, COX7A2L, ATP5MC3, MAP2K7, COXFA4L2, CAPN1, GRM1, CALM1, XBP1, CACNA1C, COX7B, NDUFB1, TUBB4B, FAS, PSMC1, TNFRSF1B, PSMC4, PPP3R2, ARAF, WNT11, CSNK1A1, ATP5F1B, MAP3K10, NOS2, NDUFC1, UBE2L3, SLC25A6, MAPK11, PRPH, ATP5MC2, COX6B1, NRAS, NDUFB4, BECN2, UQCRHL, ATG13, GPX5, PSMB2, MAPK14, NDUFA13, DVL2, NDUFS1, ZFYVE1, TUBB2B, C9orf72, WDR41, FZD4, ULK2, RAB1A, GRIN2A, SLC6A3, DNAI2, DDIT3, RAC1, GPX7, BAK1, DLG4, ATXN2L, DAXX, HIP1, PRKCB, CDK5, NDUFA3, UBE2J1, ATF6, PSMD1, MTOR, BCL2L1, PSMB7, MAPK3, PSMD12, ATP5F1D, TUBB2A, SPTBN2, NDUFB3, MAPK10, APC2, RYR3, GPX1, AXIN1, WNT8A, NDUFA10, PSMA4, DNAH3, TRAP1, CASP8, NOX1, CALM3, RPS27A, WNT4, ATP5PD, RYR2, SDHB, DNAH14, FZD7, DCTN2, PSMC2, BDNF, CACNA1B, PSMA2, NDUFS5, PSMD13, MAP2K6, PSMA5, CAMK2B, ATF4, DNAH7, CALML4, PSMD8, AGER, UBE2L6, GRIA1, CSNK2A2, ACTR1B, TUBA4A, KLC2, IL1A, RYR1, NFKB1, TOMM40L, CSNK1E, PSMA3, ULK1, MCU, PSMB4, MFN2, BCL2, ERN1, FZD3, PRKCG, WNT8B, ATP5F1E, CHRM1, GRIN2D, COX7B2, TNFRSF1A, GNAQ, CHRM3, CAMK2G, WNT3A, COX6A2, PSEN2, NDUFA12, WNT10A, TUBAL3, TUBA8, COX5B, CYCS, NDUFA11, UBE2J2, NDUFB10, MAPK8, PRNP, GRIN2B, PARK7, COX8C, PSMD4, CACNA1D, RAB5A, ITPR3, SEM1, WNT16, PSMC3, NDUFB9, PPP3R1, MAPK13, GABARAPL1, ATG2B, MAP3K5, WNT1, NDUFS4, COX8A, PTGS2, NDUFS8, VDAC1, NDUFS6, TOMM40, CCS, HTRA2, FZD1, ATXN3, CASP3, MAP2K1, MAP2K2, WIPI1, FIG4, PPP3CC, UQCRB, ATG101, GPX2, COXFA4, FZD9, ITPR1, MAPT, WNT5A, GRIN1, UBB, PRKCA, TARDBP, FZD2, CHMP2B, ATP5MC1, CALML6, PSMD14, AMBRA1, PSMA6, GSK3B, PSEN1, CYC1, KLC4, PSMB1, UQCRC1, PRKN, GRIA2, CAT, NDUFC2, EIF2AK3, NEFH, SEPTIN5, UQCR10, DNAH1, GPX6, SQSTM1, TANK, NDUFA8, ATG2A, COX7A2, TRPC3, PPID, BAX, NDUFS7, NDUFAB1, RAB8A, UBC, ATXN1L, SMCR8, FRAT1, COX7C, DCTN4, COX4I1, MFN1, CTNNB1, PIK3R4, CHRNA7, MAPK1, DNAH8, KLC1, CAMK2A, CALML3, NDUFV1, COX5A, GRM5, COX6C, NDUFV3, WNT10B, BID, PSMA8, NEFL, GRIN2C, KIF5C, SPG11, AXIN2, CDK5R1, ATP2A1, PSMD7, BECN1, TUBA1B, UBE2G2, CSF1, DNAH12, IFT57, DVL3, PSMA7, PIK3C3, NDUFS2, NDUFV2, NDUFB5, CACNA1F, SDHC, DCTN6, DCTN3, TUBB3, SLC25A31, RAF1, DNAH5, EIF2S1, NDUFA7, ATP5PB, LRRK2, SLC25A4, GABARAPL2, HAP1, WNT3, SOD1, PPP3CA, DCTN5, FZD6, ATP5F1C, DNAH9, PLCB4, GPX3, DVL1, APC, ATXN1, COX7A1, UQCRQ, ALS2, ATXN2, NDUFA6, TBK1, KIF5B, HRAS, NDUFA1, PPP3CB, NDUFA5, VAPB, ATXN3L, WNT6, FADD, TUBA1C, UQCR11, PLCB2, RELA, DNAI1, PPIF, APAF1, MAPK12, CSNK1A1L, HSD17B10, UQCRC2, ATP2A3, FUS, SDHA, WIPI2, FZD10, DKK4, LRP5, PSMA1, NEFM, VDAC2, PSMD11, IL6, NOS1, DNAH2, DNAH11, NDUFB7, UCHL1, UQCRH, UBE2G1, IL1B, WNT2B, VDAC3, MAP2K3, RAB39B, GABARAP, PSMD9, CSNK2A3, STX1A, HSPA5, ITPR2, CASP9, DNALI1, PLCB3, PSMD2, GPR37, CALML5, APP, NDUFB11, TUBA3C

Column: 12943_2024_2083_MOESM3_ESM.xlsx-Pathways_of_neurodegeneration_--Target_Gene_Names
Genes (475): UCHL1, PSMA8, SMCR8, NDUFS6, FZD3, FRAT1, NDUFV2, MT-CO1, RELA, UBE2L3, CACNA1S, NDUFA8, PLCG1, SNCAIP, GABARAP, UBA1, NEFL, MT-CO2, COX7A2, RAB39B, DNAH14, GRIA4, TBK1, DKK4, CAPN1, PSMD4, COX6A1, NDUFB11, WNT4, UQCRC1, FZD7, ATP5MC3, PSMC3, NDUFB6, CACNA1F, XBP1, HTT, ATP2A1, UQCRH, MAPT, ULK2, CSNK1A1, ERN1, UBE2G2, CASP8, PSMB2, UQCRB, WNT3A, PSMA7, GPX5, GRM5, APC2, FZD5, CACNA1B, ITPR1, NFKB1, COXFA4L2, PPP3CA, CSNK2A2, TUBA8, GRIA2, PPP3CC, CASP3, PPP3R2, PSMD14, PARK7, PSMB3, NDUFB4, MFN1, NDUFA9, CDK5, COX7A1, SDHD, CYCS, KLC4, GRIN1, TUBAL3, SDHC, CAPN2, KLC3, NDUFB9, WNT2, PPID, ATXN2, DNAH3, RAF1, GPX8, COX7B2, MT-ND6, CAMK2A, ATP5F1E, DNAH9, ZFYVE1, WNT7B, MT-ND5, DNAH5, FZD1, PINK1, PRKN, DCTN3, RAC1, SQSTM1, TUBB3, PIK3R4, COX8A, CSNK1E, PRKCG, ATXN3L, UQCRFS1, PSMA1, ALS2, MAPK10, ACTR10, RAB8A, TRAF2, MAPK11, PSMD2, COX8C, CALML3, ATXN3, PPIF, GNAQ, ACTR1B, FZD9, PSMB1, PRKCB, CALM1, CHMP2B, TUBA3C, SOD1, WNT8B, C9orf72, GRIN2D, MT-ND4L, CDK5R1, TUBA4A, TUBB4B, CASP12, NOS2, WNT5A, NOS1, NDUFB5, ATP5PB, PIK3C3, MAPK13, WIPI1, GRIA1, RYR2, UBA52, PDYN, TUBB8, ATP5F1B, PLCB4, SEPTIN5, KIF5A, UQCR11, TNF, GRIN2B, NDUFS1, DNAH1, LRRK2, MAPK1, MFN2, COX4I2, COXFA4, TOMM40, TUBA3D, TUBB, FZD6, ATG2B, ATP5MC2, PRNP, PLCB1, MT-ND4, MTOR, TUBA1C, WNT8A, HTRA2, PSMD8, RAB1A, NDUFV1, COX7A2L, WNT6, NDUFA5, TUBB2A, WNT9A, UQCR10, UBE2J1, GPX6, WNT5B, UBE2G1, MAP2K1, ATP5PF, NDUFC2, BDNF, GRM1, MT-CYB, CASP7, ITPR2, SLC25A6, FZD2, DNAL1, CAMK2B, RYR1, ATP5F1C, CHRNA7, VDAC2, RAB5A, AXIN2, COX5A, NDUFA3, CYBB, COX7B, NOX1, BAD, ATP5F1D, PSMC2, DCTN5, PSMD9, NDUFS4, NDUFA12, COX5B, GPX2, MT-ND2, CHRM5, FRAT2, WDR41, CAMK2G, ULK1, NDUFA10, CCS, ATF4, DNAH10, DNAH12, GABARAPL2, PSMC5, ATP5F1A, ATG101, TUBB6, DNAI1, WNT3, WNT11, FZD4, PRKCA, PSMD6, SDHA, IL1B, NDUFS3, GABARAPL1, PSMC4, APC, ATXN1L, SEM1, NDUFA11, IFT57, TRAP1, MT-CO3, GPR37, COX7C, ATXN1, CTNNB1, CALML5, BAK1, VDAC1, DERL1, EIF2S1, TARDBP, GPX1, TUBA1B, PSMB6, FASLG, AGER, SPTBN2, TOMM40L, MCU, MT-ND1, PPP3CB, MAP3K10, BRAF, PSMD12, NDUFAB1, SNCA, PSMC1, UBE2J2, KLC1, DLG4, SLC6A3, ARAF, HSPA5, WNT2B, DCTN4, CHRM1, APAF1, BECN1, WNT10B, UQCRHL, PSMB4, BCL2L1, NDUFC1, FIG4, VCP, COX6A2, FAS, NDUFC2-KCTD14, ATXN2L, IL1A, RB1CC1, DVL3, UQCRQ, UBB, CACNA1D, DDIT3, COX6B2, ATP5PO, DNAI2, DNAH6, PSMB7, NDUFV3, WNT10A, GPX3, DNAH17, MAP2K7, NDUFB8, TANK, VDAC3, DNAH8, ATG14, DNAL4, ATG13, MT-ATP6, PSMA5, HSD17B10, MAPK9, PSMD11, RYR3, RPS27A, SDHB, ADRM1, MAP2K6, NOX4, PSMC6, TNFRSF1A, PSMB5, PSMD1, CYC1, GPX7, DCTN1, COX6C, TUBB4A, TUBB2B, PSMA6, NDUFB3, DCTN2, CACNA1C, KIF5B, WNT9B, MT-ATP8, CSNK2A1, PPP3R1, CSNK2B, MAPK3, CALML4, PSEN2, PSMD3, GRIA3, MAP3K5, PSMA4, NDUFA6, MAPK14, CSNK2A3, CALM3, ATG2A, UBE2L6, CALML6, HIP1, AMBRA1, SLC25A5, CALM2, TUBA3E, APP, FADD, LRP5, NDUFB10, DAXX, DCTN6, WNT7A, UBA7, CSF1, NDUFA2, UBC, VAPB, PTGS2, ATP2A2, GRIN2A, COX4I1, CHRM3, DKK2, NDUFB1, PSMD13, NDUFS5, NDUFA7, KRAS, NRAS, FUS, WNT1, BECN2, MAPK8, ATP2A3, FZD8, CSNK1A1L, SLC25A31, DNALI1, EIF2AK3, BID, TRPC3, NDUFS7, SLC25A4, ATP5MC1, IL6, PSMD7, LRP6, NRBF2, BAX, DVL2, STX1A, NDUFB2, PLCB3, NDUFA13, MT-ND3, KLC2, FZD10, DNAH7, PLCB2, GSK3B, GRIN2C, ATF6, BCL2, TPTEP2-CSNK1E, HRAS, NDUFB7, ITPR3, HAP1, SPG11, MAPK12, PSMA3, COX6B1, TNFRSF1B, NEFM, PSEN1, NDUFS8, CAMK2D, DKK1, KIF5C, PRPH, DNAH11, AXIN1, NDUFS2, UQCRC2, NEFH, ATP5PD, WNT16, TUBA1A, MAP2K2, NDUFA1, ACTR1A, CASP9, OPTN, WIPI2, SIGMAR1, MAP2K3, DVL1, TUBB1, DNAH2, CAT, PSMA2

Column: 12943_2024_2083_MOESM3_ESM.xlsx-Viral_carcinogenesis-Target_Gene_IDs
Genes (198): HDAC10, H4C4, H2BC8, HDAC8, H2BC5, PIK3CB, YWHAQ, H2BC21, TRAF2, BAK1, H2BW2, RBPJ, HDAC11, HDAC6, NFKBIA, VDAC3, CASP3, ATF4, IL6ST, SKP2, GSN, H4C6, TRADD, CDK4, HDAC1, GTF2H3, PRKACG, H2BC26, CCNE2, PIK3CA, H2BC12L, RASA2, YWHAZ, CDK2, GTF2H4, PSMC1, CREBBP, H4C12, H4C15, UBR4, H2BC10, H4C7, GTF2H1, SYK, HDAC3, USP7, H2BC17, RBL2, TRAF1, GTF2A1L, STAT5B, HLA-A, POLB, MAPK1, CHEK1, EP300, CCR4, H2BC12, SRC, IRF3, RHOA, CDKN2B, BAD, CDK6, H4C3, H2BW1, CCNA1, H4C5, TBP, SP100, LYN, SRF, NRAS, CCR3, HLA-C, H2BC4, PRKACA, PIK3R3, RBPJL, DLG1, H4C13, NFKB2, H4C9, ACTN4, HNRNPK, H2BC18, HDAC4, CCND2, CCNA2, YWHAB, DNAJA3, STAT3, CREB1, HDAC9, SCIN, LTBR, MAPK3, CREB3L1, H2BC13, CCND1, H4C2, CDC20, CREB3, HLA-E, SND1, CREB3L4, LOC102724334, RAC1, REL, CREB3L2, GTF2A1, EGR2, SNW1, RBL1, H2BC15, H4C8, YWHAH, CCNE1, UBE3A, EIF2AK2, GRB2, CCND3, CASP8, IKBKG, CDKN2A, H2BC1, H4C14, GTF2E1, YWHAG, HLA-G, IRF9, SCRIB, H2BC7, H4C11, GTF2B, ATP6V0D1, RANBP1, HDAC7, TP53, CDK1, BAX, H2BC14, CREB3L3, NFKB1, PXN, CHD4, CCR8, CDC42, PRKACB, HPN, MAD1L1, TBPL2, H2BC3, C3, YWHAE, VAC14, TRAF5, GTF2A2, HDAC5, TBPL1, JUN, TRAF3, H2BC11, PIK3CD, STAT5A, MAPKAPK2, CCR5, GTF2E2, GTF2H2C, H4C16, MDM2, PMAIP1, KAT2A, CDKN1B, ACTN1, JAK1, CREB5, PKM, RELA, H2BC6, H4C1, HDAC2, EGR3, ATF2, JAK3, KAT2B, DDX3X, KRAS, H2BC9, CDKN1A, IRF7, DDB1, PIK3R2, RB1, PIK3R1, ATP6V0D2, H2BK1, HRAS

Column: 12943_2024_2083_MOESM3_ESM.xlsx-Viral_carcinogenesis-Target_Gene_Names
Genes (202): ATF4, CDK4, H4C8, CDC20, H2BC9, HLA-C, MAD1L1, RANBP1, SCIN, CCND3, EGR3, KRAS, CDKN1A, RBPJL, TBPL2, CCR3, STAT5B, H2BC17, IRF9, H4C14, GTF2E2, H2BC12L, HLA-A, SCRIB, HLA-E, H2BK1, MAPKAPK2, CASP8, JAK1, CREB3L3, H4C2, NFKBIA, CDK6, H2BC1, TRAF3, YWHAH, H2BC6, NFKB2, GTF2A1L, GTF2B, PIK3CA, CHD4, H2BC12, HRAS, CREB3L2, MAPK1, CDK2, TRAF2, H2BC13, C3, CCR5, NFKB1, GTF2H4, CDK1, CREB3L1, H2BC21, GTF2H2C, CDKN2B, CCND2, KAT2A, YWHAG, SRF, CREB3L4, GTF2H2, SYK, ATP6V0D2, STAT5A, UBR4, PXN, CASP3, GTF2H2C_2, IKBKG, HDAC7, H2BW2, H2BC14, GTF2E1, DDB1, YWHAB, PRKACA, YWHAQ, JAK3, CREB5, BAD, H2BC11, VDAC3, GSN, YWHAE, UBE3A, KAT2B, RELA, GTF2H1, TRAF1, EGR2, RAC1, GRB2, SND1, TRADD, H4C15, H2BC26, H2BW1, CHEK1, RBL1, H4C3, MAPK3, LTBR, YWHAZ, H4C12, H2BC18, PMAIP1, CCR4, CREB1, SNW1, RASA2, PSMC1, PKM, HDAC6, RBPJ, H4C11, CCNA1, NRAS, TP53, HDAC3, LYN, PRKACB, PIK3CD, EP300, PIK3CB, SP100, CCNA2, BAX, RHOA, TBP, POLB, H4C1, CCR8, HDAC8, HLA-B, HDAC2, HDAC1, STAT3, DNAJA3, JUN, VAC14, TRAF5, ATP6V0D1, BAK1, ATF6B, HDAC5, CCNE2, H2BC3, PIK3R1, HDAC9, H4C7, EIF2AK2, PIK3R3, CREBBP, H4C5, HPN, HDAC11, H2BC15, IRF7, ACTN1, ACTN4, H2BC10, GTF2H3, SRC, MRPS18B, CCND1, CREB3, CDKN1B, DDX3X, HDAC10, GTF2A2, SKP2, IRF3, TBPL1, IL6ST, PRKACG, GTF2A1, RB1, HDAC4, USP7, REL, HLA-F, MDM2, RBL2, HLA-G, DLG1, H2BC5, H2BC8, H4C13, H2BC7, CCNE1, H4C9, HNRNPK, H4C6, H4C4, PIK3R2, CDKN2A, ATF2, H2BC4, CDC42

Column: 12943_2024_2083_MOESM3_ESM.xlsx-Proteoglycans_in_cancer-Target_Gene_IDs
Genes (201): WNT2, VAV2, RAF1, RRAS, TWIST1, MAPK12, EGFR, ARHGEF12, IL12B, PRKACA, EZR, FZD2, PTPN11, CAV1, GPC1, RHOA, ACTB, FZD3, PPP1CB, FLNC, ERBB4, MMP2, CD63, HIF1A, PAK1, DCN, FN1, PLCG2, RPS6, KRAS, PTK2, FRS2, SMAD2, MAPK11, AKT1, WNT7A, CD44, WNT16, WNT4, ARHGEF1, CTNNB1, TGFB2, HPSE2, FZD9, WNT7B, ELK1, PLAUR, ANK3, EIF4B, MAPK13, ERBB3, TWIST2, HRAS, ROCK2, ANK1, HOXD10, MTOR, WNT6, MYC, ITGB1, PPP1CC, TP53, FZD8, ACTG1, WNT5B, LUM, HBEGF, SDC2, CCND1, SDC1, MET, CDKN1A, TIAM1, FLNA, CTTN, ITGB5, SDC4, IGF2, SOS1, AKT2, RAC1, ROCK1, PRKCA, ITGB3, MAPK3, MDM2, ARAF, MRAS, ITPR2, STAT3, PIK3CD, TGFB1, ITGA2, WNT9A, RPS6KB1, WNT11, PDPK1, IGF1, IHH, VEGFA, FZD7, NANOGP8, DROSHA, CTSL, GRB2, FLNB, IGF1R, GAB1, PDCD4, MAP2K1, ERBB2, WNT5A, PRKACB, PPP1CA, TIMP3, NUDT16L1, THBS1, PLCG1, VAV3, PPP1R12C, MSN, SHH, ANK2, BRAF, SMO, TFAP4, WNT10B, TLR4, IQGAP1, ITPR1, NANOG, PRKACG, CAV3, HSPG2, MAPK14, CAMK2B, FZD1, TLR2, CAMK2A, WNT1, MAP2K2, WNT8A, PTPN6, SRC, ESR1, SOS2, RRAS2, PRKCB, NRAS, SLC9A1, PPP1R12A, AKT3, WNT10A, FGF2, MMP9, ITPR3, COL1A1, PIK3R2, PIK3CA, FAS, CAMK2D, CAV2, WNT3A, WNT3, PPP1R12B, HCLS1, VTN, PIK3R1, PIK3R3, KDR, FZD5, WNT8B, ITGA5, CASP3, HPSE, COL1A2, ITGAV, PIK3CB, VAV1, CAMK2G, WNT9B, PXN, MAPK1, PLAU, FASLG, FZD6, PTCH1, FZD10, RPS6KB2, HGF, PRKCG, FZD4, PLCE1, HSPB2, GPC3, DDX5, CBL, FGFR1, WNT2B, RDX, CDC42

Column: 12943_2024_2083_MOESM3_ESM.xlsx-Proteoglycans_in_cancer-Target_Gene_Names
Genes (202): FZD1, CD63, ITGA2, MAPK11, PIK3CB, NUDT16L1, MDM2, AKT2, HRAS, FZD6, FZD8, PIK3R2, WNT3A, WNT10A, MRAS, ARHGEF12, PTCH1, CAMK2B, EZR, TP53, CD44, GPC3, PIK3R1, WNT3, FZD9, PDPK1, PRKCG, FZD7, FAS, ELK1, PPP1CA, PPP1CC, SOS1, HPSE, PLAU, WNT2, CAV3, TNF, RPS6KB1, FRS2, IL12B, PRKCB, IGF2, MAPK1, COL1A2, PIK3CA, CAV1, ANK2, ERBB3, PLCG1, ITPR3, TWIST2, PPP1CB, MAPK12, ACTG1, RPS6KB2, PLCG2, CDKN1A, ITGB3, CASP3, HIF1A, HCLS1, HSPG2, MAPK14, CAMK2G, ITGB1, RHOA, KDR, WNT4, MAPK13, AKT1, SLC9A1, WNT7B, EGFR, FZD3, IGF1, WNT9B, TLR4, GAB1, FASLG, FLNB, ARHGEF1, WNT6, ARAF, WNT16, FZD4, RAF1, ERBB4, MMP9, TFAP4, SDC2, ACTB, DCN, IHH, PXN, PPP1R12B, CAMK2A, HBEGF, MSN, PLCE1, WNT2B, GPC1, PTPN11, NRAS, PTK2, HOXD10, MAP2K1, STAT3, WNT8B, PRKACG, MET, PRKACB, SDC4, ITPR1, CTTN, NANOG, KRAS, WNT9A, CTNNB1, WNT5B, THBS1, CBL, PPP1R12C, TLR2, GRB2, ROCK2, SOS2, RPS6, CAMK2D, VAV2, CAV2, FZD10, TGFB2, CDC42, PIK3R3, FLNA, COL1A1, ITPR2, CTSL, WNT11, ITGA5, FN1, MTOR, FZD2, VEGFA, WNT8A, LUM, ITGAV, HPSE2, WNT5A, TGFB1, PTPN6, EIF4B, PDCD4, ANK3, AKT3, ERBB2, WNT7A, TIMP3, MAPK3, PRKCA, MYC, SRC, WNT10B, NANOGP8, ESR1, WNT1, ITGB5, ROCK1, ANK1, PLAUR, DROSHA, RRAS, IQGAP1, BRAF, RDX, RRAS2, PPP1R12A, DDX5, PIK3CD, SMO, VTN, FLNC, SHH, VAV3, PAK1, MAP2K2, SDC1, FGFR1, HSPB2, RAC1, FGF2, VAV1, MMP2, PRKACA, IGF1R, TWIST1, TIAM1, FZD5, CCND1, HGF, SMAD2

Column: 12943_2024_2083_MOESM3_ESM.xlsx-Human_immunodeficiency_virus_1-Target_Gene_IDs
Genes (205): CD3E, GNG11, IFNA17, AKT1, IFNA1, TAP2, IKBKB, RELA, ITPR2, ITPR3, IFNA8, IFNA7, BAX, IKBKG, IRAK4, PIK3R2, MAPK8, AP1S3, CCNB3, CD3D, LIMK1, PAK2, MAPK10, PRKCB, PAK3, NFATC4, MAPK9, PAK5, CGAS, RAF1, TAB1, APOBEC3A, IRF3, CXCR4, TRAF5, IRAK1, CUL4A, CASP9, CASP3, BCL2L1, APOBEC3F, CUL5, MAP2K7, PPP3R1, GNG4, NFATC3, PPP3CB, FOS, PIK3R1, MTOR, JUN, NFATC1, PAK1, LIMK2, MAPK1, GNB3, AP1M2, ATM, FAS, IFNA2, HRAS, MAPK11, WEE1, CRK, STING1, TNFRSF1B, PPP3R2, WEE2, CD247, IFNA13, GNG2, PPP3CC, CHUK, GNB4, MAPK3, IFNA4, RIPK1, PTK2B, GNGT1, CCR5, TRAF2, CASP8, ELOC, APOBEC3G, PIK3CA, CALML3, AP1M1, NFKBIA, CCNB2, APOBEC3B, MAPK14, ITPR1, PDIA3, AP1G1, TAP1, BST2, AKT3, TRADD, MAPK13, CD4, PIK3CD, PRKCA, CFL2, CALR, IFNA10, BCL2, CCNB1, IFNB1, CD3G, TAB2, TNFRSF1A, CUL4B, RAC2, CDK1, PLCG1, NFATC2, CALM3, PLCG2, AP1S2, SAMHD1, ATR, GNG13, RAC1, GNAI2, TBK1, DCAF1, GNG3, AP1B1, AP1S1, CRKL, HLA-C, CDC25C, MAP2K6, PTK2, GNG10, PPP3CA, PAK4, CALM1, TRAF6, CALML4, CALML6, CALM2, IFNA6, RBX1, HLA-E, TRIM5, GNB2, PIK3CB, NRAS, IFNA5, B2M, GNAI3, IFNA21, PXN, HLA-G, CALML5, GNB1, RPS6KB1, GNAI1, GNGT2, FADD, PIK3R3, TLR2, BID, CHEK1, MAPK12, GNG5, RNF7, MAP2K2, PRKCG, AP1G2, CFL1, BTRC, CYCS, AKT2, GNA11, APOBEC3D, TLR4, MAP3K7, MYD88, APOBEC3H, GNG7, DDB1, GNAO1, SKP1, HLA-A, RPS6KB2, MAP2K1, RAC3, IFNA14, NFKB1, IFNA16, GNG12, FASLG, GNG8, ELOB, KRAS, APOBEC3C, BAK1, GNB5, GNAQ, FBXW11, CUL1, BAD, MAP2K3

Column: 12943_2024_2083_MOESM3_ESM.xlsx-Human_immunodeficiency_virus_1-Target_Gene_Names
Genes (210): TAB2, NRAS, AP1G1, TAPBP, MAPK8, NFATC1, MAPK13, FBXW11, TRIM5, IFNA4, ITPR2, CASP9, WEE1, BCL2, GNAI1, CFL1, GNB1, IFNA7, CGAS, CALR, GNGT1, PAK2, MAP2K2, RBX1, CFL2, FASLG, CCNB1, GNG12, PIK3R3, CALML4, CALM1, PIK3CB, CUL4A, CD3D, IFNA13, GNB5, GNAQ, GNA11, GNG11, HLA-C, TAP2, NFATC3, PRKCB, MAPK12, GNG10, CASP3, STING1, MAP2K1, IFNA14, GNAI3, MAPK3, MAPK14, AP1G2, NFKB1, IFNA21, CUL5, BTRC, CUL1, BAD, AP1M1, CALML6, GNB3, GNG7, IRF3, MAP3K7, PDIA3, BAK1, MYD88, DCAF1, CCNB2, AKT1, TBK1, PIK3CD, GNG4, APOBEC3F, GNG8, IFNA1, CXCR4, CRKL, PAK6, IFNA16, CD247, PPP3CC, CUL4B, PIK3CA, CASP8, HRAS, PXN, IFNA10, NFATC2, CDC25C, NFKBIA, PRKCG, MAPK1, RIPK1, ATM, KRAS, GNAI2, PIK3R1, BST2, ELOB, FAS, IRAK4, CHEK1, MAPK11, AP1S3, IFNA17, TLR2, BCL2L1, AKT3, GNAO1, JUN, WEE2, CALML3, PIK3R2, ITPR1, GNG5, IFNB1, GNB2, PAK3, APOBEC3B, RAC1, HLA-F, PTK2B, IRAK1, CYCS, TLR4, LIMK2, LIMK1, MAPK9, PAK4, MAP2K3, TRAF5, ATR, RAC3, CD3G, CALM3, BID, APOBEC3H, SKP1, RAC2, PAK1, CDK1, AP1S1, TRADD, HLA-E, IKBKG, AP1B1, TAP1, NFATC4, HLA-G, FOS, ITPR3, APOBEC3C, RPS6KB1, APOBEC3D, MAPK10, CCR5, AP1M2, PPP3CB, CD4, APOBEC3A, CALML5, FADD, B2M, BAX, PPP3R1, GNG2, HLA-B, CHUK, TAB1, GNG3, RNF7, MTOR, TRAF6, CALM2, HLA-A, TRAF2, IFNA5, TNFRSF1A, IKBKB, CRK, PRKCA, GNB4, AKT2, GNGT2, PAK5, IFNA6, IFNA2, PTK2, TNFRSF1B, SAMHD1, TNF, RELA, PPP3CA, CD3E, PLCG2, GNG13, DDB1, RAF1, IFNA8, CCNB3, ELOC, MAP2K7, RPS6KB2, APOBEC3G, MAP2K6, PPP3R2, AP1S2, PLCG1

Column: 12943_2024_2083_MOESM3_ESM.xlsx-Pathways_in_cancer-Target_Gene_IDs
Genes (528): STAT2, ITGAV, RXRB, CCDC6, CDKN1B, AXIN1, LAMA5, GNG11, SMAD2, PLCG2, PDGFRB, FGF2, VEGFB, SUFU, MSH3, F2RL3, CTNNA1, AGT, F2R, HSP90B1, FZD6, ADCY3, NOTCH2, IL5RA, EDN1, EGF, CSF3R, GSTM2, WNT16, CDC42, GNGT1, MET, PLCG1, NFKB2, IL12RB2, COL4A2, XIAP, IL6, ALK, GSTO2, AXIN2, GNG2, CXCL12, MAP2K1, GSTM1, MAPK10, GSTA3, WNT1, FZD1, DAPK3, CDKN2B, CAMK2B, APPL1, FGFR4, CYCS, BAK1, JAK3, HES1, PIK3R1, STAT4, LAMC2, GSTM5, MAX, BID, PIM2, ROCK2, LPAR1, EDNRA, AGTR1, CREBBP, POLK, WNT2, ELOB, EGFR, PTCH1, NRAS, PRKACB, PDGFB, NOS2, PRKACA, WNT7B, MGST2, VEGFA, GADD45G, AKT3, CTNNA3, CDKN1A, FAS, RALGDS, LPAR2, COL4A1, CCNA2, STAT5A, ITGA6, IFNA1, CALML3, GNG13, SMAD4, ADCY1, FN1, COL4A6, NOTCH3, IFNA21, COL4A5, PRKCB, IFNA10, CALM3, HEY2, HDAC1, BMP4, PLD1, CAMK2G, TXNRD1, IL13RA1, CCND3, CDK2, HHIP, GNG5, PGF, LEF1, NCOA3, NCOA4, FGF7, ROCK1, CALML6, MAPK9, JAK2, TGFBR2, PDGFRA, RXRG, FGF18, PTGS2, IKBKG, FOXO1, GNAQ, ZBTB16, PTEN, IL15, WNT8A, TGFA, SMAD3, RASGRP4, SHH, GNGT2, LAMA1, RASGRP1, IL2RA, CCNA1, MGST1, EGLN1, GSTT2B, CAMK2A, TRAF6, FGF6, SKP1, EDNRB, SOS2, GNAI2, ADCY9, PLD2, ARHGEF1, STAT1, BCL2L11, APC2, PLCB1, ABL1, KITLG, CALML5, SPI1, BRAF, IKBKB, NFKBIA, TRAF5, TGFBR1, IL5, BIRC5, ADCY7, RUNX1T1, LAMA4, FGF4, BAX, CDKN2A, BCL2, WNT9B, LAMB3, LAMC1, HIF1A, DVL2, GNB3, FGF5, STAT6, IL7R, FZD10, ITGA3, PTK2, CASP3, IL13, MDM2, SP1, DAPK2, EGLN2, MGST3, SMO, RALA, FLT3LG, IL6ST, ADCY5, PAX8, GLI1, PLCB4, DAPK1, FGFR2, BIRC2, RELA, FZD2, CHUK, CRK, NOTCH1, PTGER4, CUL1, PLEKHG5, PDGFA, CEBPA, E2F1, GSTM4, COL4A4, IL3, MMP1, FGF17, KEAP1, IL2RB, GNA13, WNT11, LRP6, GNA12, EPO, ESR2, TFG, RASSF5, GNB4, ADCY6, LPAR6, FASLG, TGFB1, CALML4, JUN, CDK4, IFNAR2, GNB1, MAPK3, HEY1, ERBB2, PRKCA, IFNA4, RPS6KA5, IGF1R, CCNE2, LPAR4, GSTM3, IFNA2, CXCR4, JAG2, FGF20, TCF7L2, CTBP2, IFNG, GNB5, GNG4, FGF1, NTRK1, NQO1, TXNRD2, ADCY2, FRAT1, GNA11, WNT3, LRP5, TERT, PIK3CA, IL7, IFNA5, STK4, IL4R, BIRC7, HES5, JAG1, TPR, E2F2, SLC2A1, GNG3, CKS1B, CAMK2D, PPARG, EGLN3, CASP7, FGF19, IL2, RARB, PML, AKT2, HGF, CDH1, IGF2, HDAC2, VEGFC, IL2RG, PMAIP1, CCNE1, GNG12, WNT5B, FGF3, GNG7, PPARD, ITGA2B, RPS6KB1, BIRC3, RAF1, EPAS1, MECOM, VEGFD, SKP2, STAT3, RAD51, KIF7, PIK3CB, CSF2RB, MLH1, TRAF4, WNT7A, E2F3, LAMC3, LAMA3, DLL1, KNG1, ESR1, RASSF1, HSP90AB1, TP53, DLL4, TRAF2, LAMB1, WNT9A, FGF10, HEYL, EML4, FRAT2, WNT8B, PLCB2, ZBTB17, KLK3, IL15RA, DVL3, PRKCG, IGF1, MSH6, CUL2, LPAR3, PIK3CD, TPM3, IFNA13, RUNX1, FZD4, RASGRP2, CSF1R, FZD9, RXRA, IL12B, IL12A, DCC, DDB2, RASGRP3, CRKL, GRB2, BCR, RAC2, CSF2RA, PLCB3, MTOR, GADD45A, PTGER1, AKT1, ETS1, RBX1, ARHGEF12, RARA, MITF, PIK3R2, RAC3, GSTA2, F2, FZD7, RALB, RPS6KB2, FGFR1, ITGA2, FGF8, GNAI3, CBL, TCF7L1, CXCL8, NOTCH4, ITGB1, CTBP1, IFNGR1, GNAS, LAMA2, PTGER2, PIM1, RAC1, NFE2L2, MMP2, CALM1, GLI2, RALBP1, MSH2, FGF22, CASP9, KRAS, FGF9, GSTA1, ADCY8, JUP, MAP2K2, TGFB3, CKS2, IFNA7, FGF23, NFKB1, WNT5A, MMP9, FLT4, FADD, PTCH2, ARHGEF11, CDK6, ADCY4, FZD8, ELK1, RB1, IFNA16, WNT6, GADD45B, CCND2, APAF1, GSTA5, TXNRD3, ARNT, IL4, IL12RB1, IL3RA, GNG8, FOS, IFNGR2, NKX3-1, PRKACG, BMP2, ELOC, ARNT2, EP300, FZD5, EPOR, TRAF3, RET, IL23R, HMOX1, TCF7, APC, WNT2B, LPAR5, BAD, CCND1, IFNA6, FGF16, CTNNB1, IL6R, BDKRB2, GLI3, GSK3B, FLT3, FH, IFNAR1, TGFB2, WNT3A, GSTA4, PIK3R3, PTGER3, WNT4, DVL1, HSP90AA1, DLL3, ARAF, BBC3, LAMB4, COL4A3, BCL2L1, FGF21, KIT, FGFR3, FZD3, STAT5B, BDKRB1, AR, GNAI1, IL23A, VHL, LAMB2, GSTO1, IFNA17, SOS1, CALM2, MAPK1, GNG10, CASP8, TRAF1, MAPK8, RHOA, BRCA2, WNT10A, NCOA1, GNB2, IFNA8, WNT10B, IFNA14, GSTP1, CTNNA2, JAK1, MYC, HRAS

Column: 12943_2024_2083_MOESM3_ESM.xlsx-Pathways_in_cancer-Target_Gene_Names
Genes (530): BAX, STAT3, CCND1, CAMK2G, PRKACA, GNA12, FOXO1, IL15, CRK, E2F1, BIRC3, FGF22, STAT4, PRKCB, RELA, PTGER3, RALA, PLCB1, FGF16, PRKACG, VHL, LPAR5, IL4, SKP1, DCC, WNT3A, IFNA5, BIRC7, IL12RB2, CDK4, CDKN1A, FGF10, TGFB3, DAPK3, FGF8, FH, IGF1R, JAK2, WNT4, PTK2, GSTO1, HSP90B1, NKX3-1, BDKRB2, CAMK2D, GSTA3, GNGT2, GNG7, TCF7, ETS1, RARB, RASSF1, IFNA14, HES5, STAT5A, PRKACB, VEGFC, MAPK3, ABL1, MYC, IL5RA, F2RL3, GNB3, RASGRP4, CTBP1, DVL1, IL2, FLT3LG, LAMA2, WNT11, MMP1, IFNA16, SPI1, PAX8, AXIN2, COL4A1, MAP2K2, FGF21, MSH3, LEF1, TXNRD3, PML, MMP2, MMP9, PTEN, IFNA2, ERBB2, PIM2, KNG1, CREBBP, FOS, IL7, CAMK2B, JUN, CSF3R, EDNRA, BBC3, WNT9A, IFNG, NRAS, F2, CSF2RB, RXRB, BIRC5, IL7R, CTNNA3, IL12A, CASP8, IFNA4, BCR, HDAC1, IFNGR1, BCL2L1, RUNX1, STK4, GSTM4, EGLN3, GSK3B, MGST3, LAMB4, RB1, IL13RA1, HES1, PTGER1, IL2RA, DDB2, CASP3, FZD5, MAP2K1, RAC1, TRAF6, IFNA7, MAX, JAG2, HIF1A, AGTR1, WNT10B, CRKL, RALBP1, AKT2, ADCY8, FZD4, PDGFA, LAMB2, EML4, TRAF5, TXNRD1, AXIN1, IL4R, BIRC2, EGLN1, KITLG, FGFR3, COL4A3, CDC42, PIK3CA, CDKN1B, GNB5, TRAF1, LAMC1, WNT5B, FZD2, IL2RB, GSTM3, PLD1, TGFB1, GNA11, ELOC, SKP2, ADCY5, FGF6, HEYL, RASGRP3, EGLN2, MDM2, APAF1, PLCB3, CTNNA1, CALML3, FGF2, AGT, HSP90AA1, PLEKHG5, GNAQ, COL4A2, NOTCH4, ARNT2, IGF2, PDGFB, DVL2, CXCL8, PPARG, PIK3CB, NTRK1, GADD45A, ZBTB17, RPS6KB2, FGF19, FZD1, FZD9, TRAF4, MGST1, FGF20, SMAD4, IL6, RXRG, IFNA1, CCDC6, CCNA1, TGFBR1, EDN1, CALML6, PIM1, ADCY6, CTNNB1, SOS1, GSTT2B, LPAR3, LAMC2, SMAD2, LAMC3, STAT1, CCNE1, MAPK8, CKS2, WNT1, FN1, GNGT1, NFKB1, WNT2B, CDK2, TRAF3, LAMB1, TRAF2, CDKN2B, GSTT2, SMAD3, RARA, IL2RG, EPO, BMP4, VEGFA, TERT, HMOX1, RAF1, BDKRB1, RHOA, RASGRP1, NCOA4, HEY2, IL6R, GLI3, GADD45B, AKT3, FGF1, GSTA4, CSF2RA, NCOA3, CASP7, PDGFRA, ZBTB16, CTBP2, IFNA13, BAD, WNT8B, ADCY2, NOTCH2, SUFU, FGF17, WNT16, IGF1, HDAC2, GNG4, EP300, GNAS, LAMB3, F2R, CUL2, RAD51, ADCY7, PRKCA, CXCR4, FGF23, CALM2, ELOB, FLT3, BCL2L11, LPAR6, VEGFD, JUP, SLC2A1, PIK3R1, GSTP1, ARNT, TCF7L1, EDNRB, FGF18, PLD2, IFNAR2, GSTA2, RALGDS, LRP5, FGF5, KLK3, GSTT1, PTCH1, WNT6, CCND2, STAT6, DLL3, GSTA5, CCNE2, IFNA8, ITGA2B, PPARD, CSF1R, CKS1B, ITGA2, IL12B, GSTM1, PLCG2, PRKCG, ITGA6, FGFR4, MITF, IL23A, RPS6KB1, WNT5A, NFKB2, GRB2, GNG3, AR, GNG13, TXNRD2, RXRA, GLI2, ADCY4, RBX1, NOTCH1, ESR2, GNAI3, PLCB4, BMP2, CTNNA2, ARHGEF12, DAPK2, WNT2, WNT7B, LAMA1, PGF, MET, MAPK1, TPR, RET, BRAF, GNB4, IKBKG, GLI1, CCNA2, E2F3, DVL3, PDGFRB, APC2, FGFR2, ALK, IFNA21, FZD7, SP1, CALML5, IL3, JAK1, PIK3CD, GSTA1, CALM3, ITGB1, RASSF5, ADCY3, FADD, MAPK9, LPAR1, CBL, GSTM2, ARHGEF11, ADCY1, HEY1, TGFBR2, WNT8A, WNT3, ARAF, NCOA1, FAS, FASLG, PIK3R2, ITGAV, COL4A6, WNT9B, GNG5, FZD6, WNT7A, IL12RB1, IL5, FZD3, FGF3, CDH1, EGF, GNAI2, RAC3, IL23R, FZD8, TGFB2, IL15RA, MAPK10, FGF9, PIK3R3, BID, GNG11, COL4A5, IFNA6, PMAIP1, LAMA3, GNG10, ADCY9, CYCS, PTCH2, BCL2, CHUK, GSTO2, POLK, MTOR, PTGER2, KIT, EPOR, LPAR2, COL4A4, SHH, ROCK2, GNB2, EPAS1, CEBPA, NQO1, IFNA17, CALML4, TCF7L2, GADD45G, CCND3, GNG2, MECOM, CUL1, GNG8, IL13, PTGER4, IKBKB, AKT1, RASGRP2, CDKN2A, RUNX1T1, E2F2, XIAP, GSTM5, STAT5B, PLCG1, BRCA2, GNB1, GNG12, FRAT1, LAMA5, HHIP, FGFR1, GNA13, NOS2, IL3RA, DAPK1, FLT4, VEGFB, TFG, KEAP1, WNT10A, FGF4, HSP90AB1, RALB, TPM3, MSH2, APC, MLH1, SMO, LAMA4, ITGA3, HRAS, DLL1, MSH6, PLCB2, EGFR, FGF7, IFNA10, JAG1, ROCK1, RPS6KA5, NFE2L2, RAC2, KIF7, SOS2, HGF, MGST2, DLL4, IL6ST, GNAI1, STAT2, TGFA, FRAT2, LPAR4, ESR1, FZD10, CAMK2A, LRP6, NOTCH3, CALM1, IFNGR2, NFKBIA, JAK3, PTGS2, CXCL12, ARHGEF1, BAK1, TP53, KRAS, APPL1, CASP9, CDK6, IFNAR1, ELK1

Column: 12943_2024_2083_MOESM3_ESM.xlsx-Kaposi_sarcoma-associated_herpe-Target_Gene_IDs
Genes (190): RCAN1, IKBKE, PIK3CD, PPP3R1, UBB, NFATC4, IFNA10, IFNB1, CCND1, PIK3R2, JAK2, CTNNB1, PIK3C3, GNGT2, MAP2K6, IFNGR1, TNFRSF1A, NFATC3, CXCL8, RAF1, CXCL1, IKBKB, CREBBP, FADD, CCR1, AKT2, IFNAR2, HIF1A, CD86, MAP2K4, VEGFA, AKT3, GNG4, IFNA13, ZFP36, PIK3R6, IFNAR1, TP53, IFNA17, IFNA1, PTGS2, MAPK13, CALM3, BAK1, PPP3CA, TRAF2, SYK, CYCS, PREX1, GNG2, TCF7L1, NFATC1, GNG11, IFNA16, PIK3R5, IFNA21, CCR5, GNG3, MAPK8, CD200R1L, IRF9, CALM1, CASP9, GNG5, E2F1, CXCL3, KRAS, NRAS, FOS, GNB3, CXCL2, MAP2K7, PIK3CB, FGF2, CALML5, BECN1, CLEC2B, HLA-E, GNB2, IFNA8, PLCG2, TCF7, PPP3R2, ITPR1, BID, CALM2, MAPK11, STAT3, IFNA7, CDKN1A, CALML4, PPP3CC, TYK2, MAPK10, CASP8, MICB, TRAF3, IFNA5, GNB5, GNG13, PPP3CB, C3, IFNA2, CDK4, CASP3, UBA52, NFKB1, E2F2, MAPK9, TICAM1, MYC, CALML6, LYN, CREB1, IRF7, MTOR, HLA-A, MAP2K1, PLCG1, STAT1, GABARAPL2, BAX, CDK6, RB1, JAK1, CHUK, ATG3, IL6, HRAS, ANGPT2, CCR4, JUN, PIK3CA, BECN2, SRC, NFATC2, CCR3, IFNA14, EP300, ICAM1, GSK3B, IFNA4, EIF2AK2, GNG7, CCR8, HLA-G, GNB1, MAPK14, RELA, ATG14, CALML3, ITPR3, RPS27A, HCK, GNG12, STAT2, TCF7L2, UBC, E2F3, CD200R1, IL6ST, IKBKG, FAS, TRADD, NFKBIA, GNGT1, GNG8, TBK1, ITPR2, MAP2K2, MAPK3, MAPKAPK2, GABARAP, CSF2, PIK3R1, MAPK12, PIK3R3, GABARAPL1, HLA-C, TLR3, GNB4, RAC1, AKT1, GNG10, LEF1, IRF3, PDGFB, MAPK1, PIK3CG, IFNA6

Column: 12943_2024_2083_MOESM3_ESM.xlsx-Kaposi_sarcoma-associated_herpe-Target_Gene_Names
Genes (193): PIK3R5, GNG8, ZFP36, LEF1, JUN, ITPR2, CXCL1, RAF1, PIK3CD, PPP3CB, E2F1, CD86, ATG3, C3, IFNA13, CSF2, PPP3CA, AKT3, CYCS, NRAS, GNB5, HLA-B, RPS27A, GNG2, IFNB1, MAPK3, UBB, FOS, NFKBIA, TCF7, MAP2K1, ITPR3, MAPK12, CDK6, CALML6, PIK3CG, CCND1, MAPK9, MAPK1, MAP2K7, IFNA4, STAT1, VEGFA, MAPKAPK2, PREX1, JAK1, FAS, GNG3, CXCL8, HCK, CXCL3, IFNA6, BAK1, MAPK11, CCR8, GABARAPL2, MICB, CDK4, CALML3, CD200R1L, BID, GNG13, PIK3R3, LYN, TYK2, IFNA10, GNG4, PIK3CB, NFKB1, GNB2, TBK1, CDKN1A, CALM1, GNG7, CCR4, TLR3, TICAM1, MAP2K6, IRF7, UBA52, TCF7L2, NFATC2, HLA-E, IKBKB, PLCG2, HLA-G, IFNA7, MTOR, PPP3CC, CXCL2, AKT1, GNB4, FADD, IL6ST, TRADD, E2F3, FGF2, PTGS2, MICA, STAT2, MAPK14, PPP3R2, PIK3R6, NFATC4, CLEC2B, CCR1, PIK3R2, HRAS, MAP2K4, RAC1, AKT2, GNGT1, IFNA16, TP53, MAPK10, STAT3, CASP3, GNB1, MYC, CREBBP, IFNAR2, GNGT2, ANGPT2, IRF9, IFNGR1, PIK3CA, CALML4, ITPR1, HIF1A, TRAF3, CTNNB1, TNFRSF1A, PIK3R1, GNG12, CALML5, IRF3, GNB3, GABARAP, IFNA5, MAPK8, CD200R1, KRAS, E2F2, GSK3B, GABARAPL1, MAP2K2, HLA-F, PIK3C3, ICAM1, IFNA14, IFNA2, MAPK13, GNG10, PPP3R1, SRC, BAX, NFATC1, BECN2, IFNA1, CREB1, CCR3, CALM3, JAK2, CHUK, IFNA8, CALM2, ATG14, RB1, IKBKE, RCAN1, TCF7L1, IKBKG, CASP8, IL6, EP300, EIF2AK2, GNG5, PDGFB, GNG11, TRAF2, IFNA17, CASP9, RELA, HLA-C, NFATC3, HLA-A, UBC, CCR5, IFNA21, SYK, IFNAR1, PLCG1, BECN1
